Paper: PMC12386060
Source: Rummagene, which extracts columns of genes from supplementary tables. Genes are given as human symbols even where the study used another organism, and not in the table's order.

Column: genes-16-00925.nxml-Table_3-Likely_Pathologic_LP_and_Pathologic_P_Variants_in_EDS
Genes (8): COL1A2, COL5A1, PLOD1, COL3A1, SMAD3, ADAMTS2, COL1A1, COL5A2
